Gene lists read by software from the paper's tables and supplementary files (Rummagene). Names were converted to human gene symbols, whatever the organism studied; row order is not kept.

Genes (18): DUSP10, FBXW10B, KIF9, LOXHD1, MAMDC4, MAP3K4, MDP1, MT-ND1, MTM1, NACA, NAMPT, PES1, PLK5, PSG5, PSPC1, RGS3, STAG1, UBE3B
Column: KasaianMCS000729.nxml--Gene
Caption: The genome of the MTC procured from Patient B harbored 18 single-nucleotide somatic variants (**Table 2**)  Small somatic variants identified in the tumor genome of Patient BDUSP10STAG1KIF9MAP3K4NAMPTRGS3MAMDC4UBE3BNACAPSPC1MDP1CDRT1LOXHD1PLK5PSG5PES1MT-ND1MTM1

Paper: PMC4849853
